Source: Rummagene, which extracts columns of genes from supplementary tables. Genes are given as human symbols even where the study used another organism, and not in the table's order.

Genes (9): ACADS, ABTB2, ACOT12, ADAM19, ACOXL, ABRACL, ACP7, ACAT1, ADAMTS20
Column: ab-22-0432-Supplementary-Table-11.pdf-0-Unnamed_5
Caption: selective regions identified for SG2 (Fst>0.13, θπ<0.57), ZK (Fst>0.17, θπ<0.49), and OL (Fst>0.19, θπ<0.48) (**Supplementary Table S11**)

Genes (8): AKAP13, ALDH8A1, AHI1, AGXT2, AHNAK, ALPK1, AMMECR1, ALKBH5
Column: ab-22-0432-Supplementary-Table-11.pdf-2-AGXT2
Caption: selective regions identified for SG2 (Fst>0.13, θπ<0.57), ZK (Fst>0.17, θπ<0.49), and OL (Fst>0.19, θπ<0.48) (**Supplementary Table S11**)

Genes (10): ARHGAP12, ARHGAP26, ARHGEF9, AP3B1, ARAP2, ARHGAP20, AP2S1, ARHGEF37, ARHGAP31, ARID1B
Column: ab-22-0432-Supplementary-Table-11.pdf-4-AP2B1_RASL10B
Caption: selective regions identified for SG2 (Fst>0.13, θπ<0.57), ZK (Fst>0.17, θπ<0.49), and OL (Fst>0.19, θπ<0.48) (**Supplementary Table S11**)

Genes (8): C8B, CACNB4, CACNA1I, CAMK2G, CAMK1D, CADM2, CACNA1D, CALCR
Column: ab-22-0432-Supplementary-Table-11.pdf-8-C8A
Caption: selective regions identified for SG2 (Fst>0.13, θπ<0.57), ZK (Fst>0.17, θπ<0.49), and OL (Fst>0.19, θπ<0.48) (**Supplementary Table S11**)

Genes (11): CDH4, CDK6, CELSR1, CDK5RAP2, CERT1, CEP112, CEP63, CEP70, CENPI, CELF6, CDC40
Column: ab-22-0432-Supplementary-Table-11.pdf-10-CDC40
Caption: selective regions identified for SG2 (Fst>0.13, θπ<0.57), ZK (Fst>0.17, θπ<0.49), and OL (Fst>0.19, θπ<0.48) (**Supplementary Table S11**)

Genes (10): COMMD1, CNBD1, CNR1, CNTN5, COL22A1, COPS2, CNOT6, CNOT2, COBL, CNOT6L
Column: ab-22-0432-Supplementary-Table-11.pdf-13-CMTM5_EFS_IL25
Caption: selective regions identified for SG2 (Fst>0.13, θπ<0.57), ZK (Fst>0.17, θπ<0.49), and OL (Fst>0.19, θπ<0.48) (**Supplementary Table S11**)

Genes (13): DDR2, DCDC1, DCTD, DACH2, DDX27, DCX, DCAF5, CXCR4, CWC27, CYSLTR1, CYLC1, DCLK1, DCUN1D5
Column: ab-22-0432-Supplementary-Table-11.pdf-16-CWC27
Caption: selective regions identified for SG2 (Fst>0.13, θπ<0.57), ZK (Fst>0.17, θπ<0.49), and OL (Fst>0.19, θπ<0.48) (**Supplementary Table S11**)

Genes (8): DMD, DISP2, DMXL2, DLG2, DKK3, DLGAP1, DLD, DISP1
Column: ab-22-0432-Supplementary-Table-11.pdf-18-DISP1
Caption: selective regions identified for SG2 (Fst>0.13, θπ<0.57), ZK (Fst>0.17, θπ<0.49), and OL (Fst>0.19, θπ<0.48) (**Supplementary Table S11**)

Genes (5): EMSY, ENOX1, EPHA3, EPHA5, EPB42
Column: ab-22-0432-Supplementary-Table-11.pdf-23-EMSY
Caption: selective regions identified for SG2 (Fst>0.13, θπ<0.57), ZK (Fst>0.17, θπ<0.49), and OL (Fst>0.19, θπ<0.48) (**Supplementary Table S11**)

Genes (9): FSTL5, FSIP1, FRMD4A, FRK, FRAS1, GABPB1, FOXP2, FYB1, FUT8
Column: ab-22-0432-Supplementary-Table-11.pdf-28-FOXP2
Caption: selective regions identified for SG2 (Fst>0.13, θπ<0.57), ZK (Fst>0.17, θπ<0.49), and OL (Fst>0.19, θπ<0.48) (**Supplementary Table S11**)

Genes (8): GALNT2, GABRA1, GDAP2, GGACT, GATA2, GNAT3, GALK2, GDE1
Column: ab-22-0432-Supplementary-Table-11.pdf-29-GABRA1
Caption: selective regions identified for SG2 (Fst>0.13, θπ<0.57), ZK (Fst>0.17, θπ<0.49), and OL (Fst>0.19, θπ<0.48) (**Supplementary Table S11**)

Genes (9): GPC5, GPR176, GNPAT, GPC6, GPHN, GPAT4, GOLGA4, GPR174, GPAM
Column: ab-22-0432-Supplementary-Table-11.pdf-30-GNAT3
Caption: selective regions identified for SG2 (Fst>0.13, θπ<0.57), ZK (Fst>0.17, θπ<0.49), and OL (Fst>0.19, θπ<0.48) (**Supplementary Table S11**)

Genes (11): GTF2IRD1, GPR85, GRID2, GRM1, GPR26, GRM8, GRM7, GUCA1C, GRIP2, GRIA1, GRM5
Column: ab-22-0432-Supplementary-Table-11.pdf-31-GPR176
Caption: selective regions identified for SG2 (Fst>0.13, θπ<0.57), ZK (Fst>0.17, θπ<0.49), and OL (Fst>0.19, θπ<0.48) (**Supplementary Table S11**)

Genes (8): HPCAL1, HIVEP2, HNF4G, HEXA, HMGA1, HELT, HMCN1, HPSE2
Column: ab-22-0432-Supplementary-Table-11.pdf-33-HECW2
Caption: selective regions identified for SG2 (Fst>0.13, θπ<0.57), ZK (Fst>0.17, θπ<0.49), and OL (Fst>0.19, θπ<0.48) (**Supplementary Table S11**)

Genes (7): IMPACT, IMPG1, ILDR2, IPCEF1, IL31RA, IPO11, INPP5F
Column: ab-22-0432-Supplementary-Table-11.pdf-35-IL31RA
Caption: selective regions identified for SG2 (Fst>0.13, θπ<0.57), ZK (Fst>0.17, θπ<0.49), and OL (Fst>0.19, θπ<0.48) (**Supplementary Table S11**)

Genes (5): JAZF1, ITSN1, JCAD, KATNAL1, KALRN
Column: ab-22-0432-Supplementary-Table-11.pdf-37-ITSN1
Caption: selective regions identified for SG2 (Fst>0.13, θπ<0.57), ZK (Fst>0.17, θπ<0.49), and OL (Fst>0.19, θπ<0.48) (**Supplementary Table S11**)

Genes (11): KCTD3, KIAA1217, KCTD16, KATNIP, KCNRG, KATNAL1, KIAA0040, KCNQ3, KCNE1, KCNK9, KHDRBS2
Column: ab-22-0432-Supplementary-Table-11.pdf-38-KATNAL1
Caption: selective regions identified for SG2 (Fst>0.13, θπ<0.57), ZK (Fst>0.17, θπ<0.49), and OL (Fst>0.19, θπ<0.48) (**Supplementary Table S11**)

Genes (13): KSR2, KRT222, KLHL9, LARGE1, KMT2C, LAMA2, KIAA1217, KIF16B, KIAA1671, KIAA1549L, LAMA3, KLK14, KLF2
Column: ab-22-0432-Supplementary-Table-11.pdf-39-KIAA1217
Caption: selective regions identified for SG2 (Fst>0.13, θπ<0.57), ZK (Fst>0.17, θπ<0.49), and OL (Fst>0.19, θπ<0.48) (**Supplementary Table S11**)

Genes (7): LRCH1, LRRC4C, LUZP2, LPCAT2, LUZP1, LRRC1, LRRC8B
Column: ab-22-0432-Supplementary-Table-11.pdf-50-LOC443027
Caption: selective regions identified for SG2 (Fst>0.13, θπ<0.57), ZK (Fst>0.17, θπ<0.49), and OL (Fst>0.19, θπ<0.48) (**Supplementary Table S11**)

Genes (9): MDGA2, MED27, MAP3K5, MDN1, MCAT, MAP4K5, MED12, MDM4, MECOM
Column: ab-22-0432-Supplementary-Table-11.pdf-52-MAN2C1_SIN3A
Caption: selective regions identified for SG2 (Fst>0.13, θπ<0.57), ZK (Fst>0.17, θπ<0.49), and OL (Fst>0.19, θπ<0.48) (**Supplementary Table S11**)

Genes (8): MEGF11, MITF, MED27, MFSD2A, MEGF10, MEOX1, MEDAG, MEIS2
Column: ab-22-0432-Supplementary-Table-11.pdf-53-MED27
Caption: selective regions identified for SG2 (Fst>0.13, θπ<0.57), ZK (Fst>0.17, θπ<0.49), and OL (Fst>0.19, θπ<0.48) (**Supplementary Table S11**)

Genes (8): MKNK1, MORC1, MPC1, MITF, MRC1, MLEC, MMP28, MLLT3
Column: ab-22-0432-Supplementary-Table-11.pdf-54-MITF
Caption: selective regions identified for SG2 (Fst>0.13, θπ<0.57), ZK (Fst>0.17, θπ<0.49), and OL (Fst>0.19, θπ<0.48) (**Supplementary Table S11**)

Genes (8): NCOA7, NECTIN3, NEGR1, NEDD4L, NCKAP5, NEO1, NEK10, NEBL
Column: ab-22-0432-Supplementary-Table-11.pdf-56-NCK1
Caption: selective regions identified for SG2 (Fst>0.13, θπ<0.57), ZK (Fst>0.17, θπ<0.49), and OL (Fst>0.19, θπ<0.48) (**Supplementary Table S11**)

Genes (11): NVL, NPSR1, NSD2, OSBPL10, NR0B1, NRXN1, NUCKS1, ODAM, NTAQ1, NRXN3, NSMCE2
Column: ab-22-0432-Supplementary-Table-11.pdf-58-NPR2
Caption: selective regions identified for SG2 (Fst>0.13, θπ<0.57), ZK (Fst>0.17, θπ<0.49), and OL (Fst>0.19, θπ<0.48) (**Supplementary Table S11**)

Genes (11): PAK3, OSBPL10, OXNAD1, PARD3, OTOGL, OXSR1, OTUD6A, PARP16, OTOG, ASAP2, OTUD7A
Column: ab-22-0432-Supplementary-Table-11.pdf-59-OSBPL10
Caption: selective regions identified for SG2 (Fst>0.13, θπ<0.57), ZK (Fst>0.17, θπ<0.49), and OL (Fst>0.19, θπ<0.48) (**Supplementary Table S11**)

Genes (8): PDE6D, PAX7, PCDH9, PCDH8, PDE7B, PDE3A, PCDH7, PCLO
Column: ab-22-0432-Supplementary-Table-11.pdf-60-PAX7
Caption: selective regions identified for SG2 (Fst>0.13, θπ<0.57), ZK (Fst>0.17, θπ<0.49), and OL (Fst>0.19, θπ<0.48) (**Supplementary Table S11**)

Genes (7): PDE7B, PDGFC, PDE8B, PGAP1, PHACTR2, PHF21B, PICALM
Column: ab-22-0432-Supplementary-Table-11.pdf-61-PDE7B
Caption: selective regions identified for SG2 (Fst>0.13, θπ<0.57), ZK (Fst>0.17, θπ<0.49), and OL (Fst>0.19, θπ<0.48) (**Supplementary Table S11**)

Genes (8): PKD2L1, PILRA, PID1, PKNOX2, PIK3CG, PKN2, PLCB1, PIGU
Column: ab-22-0432-Supplementary-Table-11.pdf-62-PICK1
Caption: selective regions identified for SG2 (Fst>0.13, θπ<0.57), ZK (Fst>0.17, θπ<0.49), and OL (Fst>0.19, θπ<0.48) (**Supplementary Table S11**)

Genes (9): PRKCE, PRKG2, PPP1R8, PPP2R3A, PPM1E, PRKG1, POU2F2, PPP2R2C, PPP4R3A
Column: ab-22-0432-Supplementary-Table-11.pdf-64-POLN
Caption: selective regions identified for SG2 (Fst>0.13, θπ<0.57), ZK (Fst>0.17, θπ<0.49), and OL (Fst>0.19, θπ<0.48) (**Supplementary Table S11**)

Genes (10): PTPN9, PRKN, PTPN21, PTGFR, PRORP, PRXL2C, PRSS35, PTPRC, PTBP1, PTPRD
Column: ab-22-0432-Supplementary-Table-11.pdf-65-PRKG2
Caption: selective regions identified for SG2 (Fst>0.13, θπ<0.57), ZK (Fst>0.17, θπ<0.49), and OL (Fst>0.19, θπ<0.48) (**Supplementary Table S11**)

Genes (12): RAD51C, R3HDM2, RAB44, PTPRD, PTPRK, RARB, RAD50, RAB38, PTPRZ1, RAB29, RAB33A, R3HCC1L
Column: ab-22-0432-Supplementary-Table-11.pdf-66-PTPRD
Caption: selective regions identified for SG2 (Fst>0.13, θπ<0.57), ZK (Fst>0.17, θπ<0.49), and OL (Fst>0.19, θπ<0.48) (**Supplementary Table S11**)

Genes (13): RIMS2, RARB, RBFOX1, REEP3, RFX3, RHBDD1, RBBP8, RFT1, RBM11, RNF10, RASGRF2, RASGEF1B, RGS7
Column: ab-22-0432-Supplementary-Table-11.pdf-67-RARB
Caption: selective regions identified for SG2 (Fst>0.13, θπ<0.57), ZK (Fst>0.17, θπ<0.49), and OL (Fst>0.19, θπ<0.48) (**Supplementary Table S11**)

Genes (8): ROBO1, RORA, RNF138, RPH3A, RNF38, RPS6KA6, RNF170, RTF1
Column: ab-22-0432-Supplementary-Table-11.pdf-68-RNF10
Caption: selective regions identified for SG2 (Fst>0.13, θπ<0.57), ZK (Fst>0.17, θπ<0.49), and OL (Fst>0.19, θπ<0.48) (**Supplementary Table S11**)

Genes (10): SCAF8, RTN4, SAMD4A, RTTN, RYR3, RTF1, SAMD13, SCN1A, RXFP2, SCAPER
Column: ab-22-0432-Supplementary-Table-11.pdf-69-RTF1
Caption: selective regions identified for SG2 (Fst>0.13, θπ<0.57), ZK (Fst>0.17, θπ<0.49), and OL (Fst>0.19, θπ<0.48) (**Supplementary Table S11**)

Genes (12): SLC35A3, SLC39A11, SIN3A, SLC25A26, SLC35F2, SLC10A6, SLC2A3, SIK2, SLC30A7, SLC22A5, SHROOM4, SLC1A2
Column: ab-22-0432-Supplementary-Table-11.pdf-71-SHROOM4
Caption: selective regions identified for SG2 (Fst>0.13, θπ<0.57), ZK (Fst>0.17, θπ<0.49), and OL (Fst>0.19, θπ<0.48) (**Supplementary Table S11**)

Genes (12): SLC41A1, SLCO1A2, SNAP91, SMIM34, SMCO4, SMIM2, SLIT1, SLC39A12, SMIM20, SLC7A11, SLC4A10, SMOX
Column: ab-22-0432-Supplementary-Table-11.pdf-72-SLC39A11
Caption: selective regions identified for SG2 (Fst>0.13, θπ<0.57), ZK (Fst>0.17, θπ<0.49), and OL (Fst>0.19, θπ<0.48) (**Supplementary Table S11**)

Genes (6): SOHLH2, SOD1, SNX12, SNAP91, SNTG2, SORBS1
Column: ab-22-0432-Supplementary-Table-11.pdf-73-SNAP91
Caption: selective regions identified for SG2 (Fst>0.13, θπ<0.57), ZK (Fst>0.17, θπ<0.49), and OL (Fst>0.19, θπ<0.48) (**Supplementary Table S11**)

Genes (11): SORCS2, SORL1, SORBS1, SPECC1L, SPATS2L, SPAG17, SORCS1, SPICE1, SPON1, SPIN1, SPECC1
Column: ab-22-0432-Supplementary-Table-11.pdf-74-SORBS1
Caption: selective regions identified for SG2 (Fst>0.13, θπ<0.57), ZK (Fst>0.17, θπ<0.49), and OL (Fst>0.19, θπ<0.48) (**Supplementary Table S11**)

Genes (12): SPTBN1, SPPL2C, SPPL3, SUGCT, SPRTN, SV2B, STC1, STARD3NL, STN1, SVOPL, STAB2, STUM
Column: ab-22-0432-Supplementary-Table-11.pdf-75-SPON1
Caption: selective regions identified for SG2 (Fst>0.13, θπ<0.57), ZK (Fst>0.17, θπ<0.49), and OL (Fst>0.19, θπ<0.48) (**Supplementary Table S11**)

Genes (13): TIAM1, THSD4, TMC5, TEX14, TENM1, TM2D1, THBD, TENM4, TG, TMEM132D, TM9SF4, TEX26, TM6SF1
Column: ab-22-0432-Supplementary-Table-11.pdf-77-TENM1
Caption: selective regions identified for SG2 (Fst>0.13, θπ<0.57), ZK (Fst>0.17, θπ<0.49), and OL (Fst>0.19, θπ<0.48) (**Supplementary Table S11**)

Genes (10): TMPRSS2, TMEM26, TMLHE, TNFRSF19, TMEM41B, TMX4, TMEM8B, TMEM62, TMEM178B, TMTC2
Column: ab-22-0432-Supplementary-Table-11.pdf-78-TMEM132D
Caption: selective regions identified for SG2 (Fst>0.13, θπ<0.57), ZK (Fst>0.17, θπ<0.49), and OL (Fst>0.19, θπ<0.48) (**Supplementary Table S11**)

Genes (11): TRANK1, TRHDE, TNRC6A, TNRC18, TPD52L3, TOX, TNR, TOM1L2, TPK1, TNFRSF19, TNP1
Column: ab-22-0432-Supplementary-Table-11.pdf-79-TNFRSF19
Caption: selective regions identified for SG2 (Fst>0.13, θπ<0.57), ZK (Fst>0.17, θπ<0.49), and OL (Fst>0.19, θπ<0.48) (**Supplementary Table S11**)

Genes (6): TRMT44, TTBK2, TXNRD1, TSPO, TTC28, TTC21B
Column: ab-22-0432-Supplementary-Table-11.pdf-80-TRIM56
Caption: selective regions identified for SG2 (Fst>0.13, θπ<0.57), ZK (Fst>0.17, θπ<0.49), and OL (Fst>0.19, θπ<0.48) (**Supplementary Table S11**)

Genes (10): TYRP1, UBR1, UNC5C, VPS33B, UCK2, TXNRD1, VOPP1, ULK4, USH1C, UGGT1
Column: ab-22-0432-Supplementary-Table-11.pdf-81-TXNRD1
Caption: selective regions identified for SG2 (Fst>0.13, θπ<0.57), ZK (Fst>0.17, θπ<0.49), and OL (Fst>0.19, θπ<0.48) (**Supplementary Table S11**)

Genes (15): VWA8, VTI1A, WDR27, XPO7, VWA2, VPS33B, WDFY2, WHAMM, VPS53, WDTC1, WDR86, WASF3, ZC3HC1, WNK1, WNT7B
Column: ab-22-0432-Supplementary-Table-11.pdf-82-VPS33B
Caption: selective regions identified for SG2 (Fst>0.13, θπ<0.57), ZK (Fst>0.17, θπ<0.49), and OL (Fst>0.19, θπ<0.48) (**Supplementary Table S11**)

Genes (10): ZCCHC9, ZNF280D, ZRANB3, ZNF385D, ZCWPW2, ZC3HC1, ZNF280C, ZNF827, ZNF467, ZNF438
Column: ab-22-0432-Supplementary-Table-11.pdf-83-ZC3HC1
Caption: selective regions identified for SG2 (Fst>0.13, θπ<0.57), ZK (Fst>0.17, θπ<0.49), and OL (Fst>0.19, θπ<0.48) (**Supplementary Table S11**)

Genes (9): ABRAXAS2, ABCA4, ABI2, ABLIM2, ABHD10, ABLIM1, ABCG1, ABHD2, ACBD5
Column: ab-22-0432-Supplementary-Table-11.pdf-85-Unnamed_4
Caption: selective regions identified for SG2 (Fst>0.13, θπ<0.57), ZK (Fst>0.17, θπ<0.49), and OL (Fst>0.19, θπ<0.48) (**Supplementary Table S11**)

Genes (10): ADRA1D, ADAMTS2, ADAMTS5, ADAM19, ADGRV1, ADGRD1, ADCY8, ADGRL3, ADK, ADAMTS1
Column: ab-22-0432-Supplementary-Table-11.pdf-86-ADAM19
Caption: selective regions identified for SG2 (Fst>0.13, θπ<0.57), ZK (Fst>0.17, θπ<0.49), and OL (Fst>0.19, θπ<0.48) (**Supplementary Table S11**)

Genes (8): ADCY10, ADARB1, ADCY5, ADK, ADGRG5, ADARB2, ADCYAP1R1, ADGRF1
Column: ab-22-0432-Supplementary-Table-11.pdf-87-ADARB1
Caption: selective regions identified for SG2 (Fst>0.13, θπ<0.57), ZK (Fst>0.17, θπ<0.49), and OL (Fst>0.19, θπ<0.48) (**Supplementary Table S11**)

Genes (11): ANKS1B, AFAP1L2, ANKRD44, ANKDD1B, AP1AR, AGL, ALKBH1, ANO6, ANKUB1, ANAPC5, ANOS1
Column: ab-22-0432-Supplementary-Table-11.pdf-87-ADRA1D
Caption: selective regions identified for SG2 (Fst>0.13, θπ<0.57), ZK (Fst>0.17, θπ<0.49), and OL (Fst>0.19, θπ<0.48) (**Supplementary Table S11**)

Genes (8): ADO, ADRA2A, ADRA1B, ANKIB1, AKAP13, AGTR1, AMPH, AJAP1
Column: ab-22-0432-Supplementary-Table-11.pdf-88-ADK
Caption: selective regions identified for SG2 (Fst>0.13, θπ<0.57), ZK (Fst>0.17, θπ<0.49), and OL (Fst>0.19, θπ<0.48) (**Supplementary Table S11**)

Genes (10): ARHGAP24, ARHGAP15, AP1AR, ARHGAP35, APOBEC3F, ARHGEF11, ARHGEF26, ARHGAP26, APOBEC3A, ARHGAP20
Column: ab-22-0432-Supplementary-Table-11.pdf-88-AP1AR
Caption: selective regions identified for SG2 (Fst>0.13, θπ<0.57), ZK (Fst>0.17, θπ<0.49), and OL (Fst>0.19, θπ<0.48) (**Supplementary Table S11**)

Genes (8): B3GALT1, B4GALT5, BACE1, ATXN10, ATXN7L1, AUTS2, B3GLCT, B3GALNT1
Column: ab-22-0432-Supplementary-Table-11.pdf-90-ATP2C1
Caption: selective regions identified for SG2 (Fst>0.13, θπ<0.57), ZK (Fst>0.17, θπ<0.49), and OL (Fst>0.19, θπ<0.48) (**Supplementary Table S11**)

Genes (11): BPIFB1, BLNK, BRD4, BRINP1, BRDT, BMP5, BLM, BTBD10, BTBD1, BID, BORA
Column: ab-22-0432-Supplementary-Table-11.pdf-92-BICDL1_RAB3
Caption: selective regions identified for SG2 (Fst>0.13, θπ<0.57), ZK (Fst>0.17, θπ<0.49), and OL (Fst>0.19, θπ<0.48) (**Supplementary Table S11**)

Genes (7): CBLB, CAMK1D, CAMKK2, CAPSL, CARD10, CAMSAP1, CAST
Column: ab-22-0432-Supplementary-Table-11.pdf-94-CAMK1D
Caption: selective regions identified for SG2 (Fst>0.13, θπ<0.57), ZK (Fst>0.17, θπ<0.49), and OL (Fst>0.19, θπ<0.48) (**Supplementary Table S11**)

Genes (7): CAMTA1, CBLB, CAMK2G, CACNB2, CALD1, CAMK2B, CAMK2D
Column: ab-22-0432-Supplementary-Table-11.pdf-95-CACNB2
Caption: selective regions identified for SG2 (Fst>0.13, θπ<0.57), ZK (Fst>0.17, θπ<0.49), and OL (Fst>0.19, θπ<0.48) (**Supplementary Table S11**)

Genes (14): CBLB, CD8B, CCM2, CCDC6, CDH8, CCDC186, CDH9, CDHR2, CDK19, CDC42SE2, CCSER1, CDH4, CCDC60, CDH6
Column: ab-22-0432-Supplementary-Table-11.pdf-96-CBLB
Caption: selective regions identified for SG2 (Fst>0.13, θπ<0.57), ZK (Fst>0.17, θπ<0.49), and OL (Fst>0.19, θπ<0.48) (**Supplementary Table S11**)

Genes (8): CD69, CDC42BPB, CCSER1, CDC42SE2, CD244, CD200, CD247, CDC42BPA
Column: ab-22-0432-Supplementary-Table-11.pdf-96-CCSER1
Caption: selective regions identified for SG2 (Fst>0.13, θπ<0.57), ZK (Fst>0.17, θπ<0.49), and OL (Fst>0.19, θπ<0.48) (**Supplementary Table S11**)

Genes (10): CEP112, CEP63, CEP350, CDKN1B, CDKAL1, CEP95, CEP128, CELF1, CEP89, CDK19
Column: ab-22-0432-Supplementary-Table-11.pdf-97-CDK19
Caption: selective regions identified for SG2 (Fst>0.13, θπ<0.57), ZK (Fst>0.17, θπ<0.49), and OL (Fst>0.19, θπ<0.48) (**Supplementary Table S11**)

Genes (6): CEP164, CEP85L, CERT1, CFAP299, CFAP47, CEP250
Column: ab-22-0432-Supplementary-Table-11.pdf-98-CEP164
Caption: selective regions identified for SG2 (Fst>0.13, θπ<0.57), ZK (Fst>0.17, θπ<0.49), and OL (Fst>0.19, θπ<0.48) (**Supplementary Table S11**)

Genes (8): CNTN3, CIPC, CLCN4, CLGN, CLIC6, CHN2, CLMN, CNBD1
Column: ab-22-0432-Supplementary-Table-11.pdf-99-CHN2
Caption: selective regions identified for SG2 (Fst>0.13, θπ<0.57), ZK (Fst>0.17, θπ<0.49), and OL (Fst>0.19, θπ<0.48) (**Supplementary Table S11**)

Genes (9): CPD, COLEC12, CNTROB, COL4A3, CNTN3, CPED1, COL6A2, CNTN5, CNTNAP2
Column: ab-22-0432-Supplementary-Table-11.pdf-100-CNTN3
Caption: selective regions identified for SG2 (Fst>0.13, θπ<0.57), ZK (Fst>0.17, θπ<0.49), and OL (Fst>0.19, θπ<0.48) (**Supplementary Table S11**)

Genes (10): CHRM3, CLEC16A, CNTNAP2, CNTN3, CHRM2, CNTN5, CHRNA7, CLOCK, CLCA1, CLIC4
Column: ab-22-0432-Supplementary-Table-11.pdf-100-CHRM2
Caption: selective regions identified for SG2 (Fst>0.13, θπ<0.57), ZK (Fst>0.17, θπ<0.49), and OL (Fst>0.19, θπ<0.48) (**Supplementary Table S11**)

Genes (8): COPG2, CRACR2A, COQ8A, CPAMD8, CREB3L2, CPS1, COL6A5, CNTNAP2
Column: ab-22-0432-Supplementary-Table-11.pdf-101-CNTNAP2
Caption: selective regions identified for SG2 (Fst>0.13, θπ<0.57), ZK (Fst>0.17, θπ<0.49), and OL (Fst>0.19, θπ<0.48) (**Supplementary Table S11**)

Genes (7): CTNNBIP1, CTLA4, CTNND2, CTNNB1, CREB3L2, CRHR2, CSMD1
Column: ab-22-0432-Supplementary-Table-11.pdf-102-CREB3L2
Caption: selective regions identified for SG2 (Fst>0.13, θπ<0.57), ZK (Fst>0.17, θπ<0.49), and OL (Fst>0.19, θπ<0.48) (**Supplementary Table S11**)

Genes (6): DAD1, DCP2, DCUN1D4, DCX, DCLK1, DACH2
Column: ab-22-0432-Supplementary-Table-11.pdf-104-DACH2
Caption: selective regions identified for SG2 (Fst>0.13, θπ<0.57), ZK (Fst>0.17, θπ<0.49), and OL (Fst>0.19, θπ<0.48) (**Supplementary Table S11**)

Genes (6): DEF8, DGKG, DGKK, DHODH, DENND1B, DERL1
Column: ab-22-0432-Supplementary-Table-11.pdf-105-DEF8
Caption: selective regions identified for SG2 (Fst>0.13, θπ<0.57), ZK (Fst>0.17, θπ<0.49), and OL (Fst>0.19, θπ<0.48) (**Supplementary Table S11**)

Genes (9): DGKI, DISC1, DIPK1A, DIP2C, DHRS3, DISP1, DIS3L, DLK1, DLG1
Column: ab-22-0432-Supplementary-Table-11.pdf-106-DGKI
Caption: selective regions identified for SG2 (Fst>0.13, θπ<0.57), ZK (Fst>0.17, θπ<0.49), and OL (Fst>0.19, θπ<0.48) (**Supplementary Table S11**)

Genes (11): DNAH3, DIAPH2, DIS3L2, DIPK1A, DIS3, DIP2B, DNAH11, DLST, DHTKD1, DLEC1, DMAC2
Column: ab-22-0432-Supplementary-Table-11.pdf-106-DHTKD1
Caption: selective regions identified for SG2 (Fst>0.13, θπ<0.57), ZK (Fst>0.17, θπ<0.49), and OL (Fst>0.19, θπ<0.48) (**Supplementary Table S11**)

Genes (7): DUSP5, DNM3, DNAJC1, DPYSL3, DRGX, DPF2, DOK6
Column: ab-22-0432-Supplementary-Table-11.pdf-107-DNAH3
Caption: selective regions identified for SG2 (Fst>0.13, θπ<0.57), ZK (Fst>0.17, θπ<0.49), and OL (Fst>0.19, θπ<0.48) (**Supplementary Table S11**)

Genes (14): DYRK3, EIF2AK3, EHF, DZIP3, EEPD1, ECPAS, DRC8, EFCAB6, EEF1E1, EDIL3, EIF3A, EIPR1, EDN1, EFNB1
Column: ab-22-0432-Supplementary-Table-11.pdf-108-DUSP14
Caption: selective regions identified for SG2 (Fst>0.13, θπ<0.57), ZK (Fst>0.17, θπ<0.49), and OL (Fst>0.19, θπ<0.48) (**Supplementary Table S11**)

Genes (11): EFCAB6, EIF3E, EGFLAM, EDEM3, ELP4, ELMO1, ECT2L, EEF2K, ELP3, EIF3L, DRC8
Column: ab-22-0432-Supplementary-Table-11.pdf-108-DYRK1B
Caption: selective regions identified for SG2 (Fst>0.13, θπ<0.57), ZK (Fst>0.17, θπ<0.49), and OL (Fst>0.19, θπ<0.48) (**Supplementary Table S11**)

Genes (7): ENOX2, ERBIN, ELP6, EPDR1, EPGN, EPB41L4A, ENOX1
Column: ab-22-0432-Supplementary-Table-11.pdf-109-ELP4
Caption: selective regions identified for SG2 (Fst>0.13, θπ<0.57), ZK (Fst>0.17, θπ<0.49), and OL (Fst>0.19, θπ<0.48) (**Supplementary Table S11**)

Genes (12): ETFA, EXOC4, ESRP1, ETFDH, EPG5, EPHA1, EXO1, EYA4, EPHB1, ERC2, EXOC6B, EPRS1
Column: ab-22-0432-Supplementary-Table-11.pdf-110-EPG5
Caption: selective regions identified for SG2 (Fst>0.13, θπ<0.57), ZK (Fst>0.17, θπ<0.49), and OL (Fst>0.19, θπ<0.48) (**Supplementary Table S11**)

Genes (5): EVI5, ERGIC2, ERC1, ERG, ESR1
Column: ab-22-0432-Supplementary-Table-11.pdf-110-ERC1
Caption: selective regions identified for SG2 (Fst>0.13, θπ<0.57), ZK (Fst>0.17, θπ<0.49), and OL (Fst>0.19, θπ<0.48) (**Supplementary Table S11**)

Genes (9): FCER1A, FAS, FAF1, FAT2, FAM241A, EVI5, FAM135B, FCHSD2, FBXL17
Column: ab-22-0432-Supplementary-Table-11.pdf-111-EVI5
Caption: selective regions identified for SG2 (Fst>0.13, θπ<0.57), ZK (Fst>0.17, θπ<0.49), and OL (Fst>0.19, θπ<0.48) (**Supplementary Table S11**)

Genes (8): FGF10, FOXP2, FOXN2, FNIP1, FOCAD, FOXP1, FLT3, FHIT
Column: ab-22-0432-Supplementary-Table-11.pdf-112-FCHSD2
Caption: selective regions identified for SG2 (Fst>0.13, θπ<0.57), ZK (Fst>0.17, θπ<0.49), and OL (Fst>0.19, θπ<0.48) (**Supplementary Table S11**)

Genes (15): GAP43, GABRR2, GABRA6, GLRA2, GDAP1L1, FOXP2, FRY, GLIPR2, GINS1, GABRB1, FUS, FRAS1, GADL1, FRYL, GLRA3
Column: ab-22-0432-Supplementary-Table-11.pdf-113-FOXP2
Caption: selective regions identified for SG2 (Fst>0.13, θπ<0.57), ZK (Fst>0.17, θπ<0.49), and OL (Fst>0.19, θπ<0.48) (**Supplementary Table S11**)

Genes (6): GLI2, GHRHR, GON4L, GPC5, GNG7, GNA14
Column: ab-22-0432-Supplementary-Table-11.pdf-114-GCK_YKT6
Caption: selective regions identified for SG2 (Fst>0.13, θπ<0.57), ZK (Fst>0.17, θπ<0.49), and OL (Fst>0.19, θπ<0.48) (**Supplementary Table S11**)

Genes (9): GPAT3, GPC4, GPC5, GPAT4, GPAM, GLRX3, GOLGA4, GNPDA1, GNAI3
Column: ab-22-0432-Supplementary-Table-11.pdf-114-GLRA3
Caption: selective regions identified for SG2 (Fst>0.13, θπ<0.57), ZK (Fst>0.17, θπ<0.49), and OL (Fst>0.19, θπ<0.48) (**Supplementary Table S11**)

Genes (10): GRIP1, GPR158, GUCY1A2, GRK3, GTF2A1, GRIK1, GPC5, HABP4, GRHL2, GTF2IRD1
Column: ab-22-0432-Supplementary-Table-11.pdf-115-GPC5
Caption: selective regions identified for SG2 (Fst>0.13, θπ<0.57), ZK (Fst>0.17, θπ<0.49), and OL (Fst>0.19, θπ<0.48) (**Supplementary Table S11**)

Genes (10): GRM7, HCN1, GRIK2, GRM8, HDAC9, GRID2, GSPT2, HDAC4, GXYLT2, GRK5
Column: ab-22-0432-Supplementary-Table-11.pdf-116-GRIA4
Caption: selective regions identified for SG2 (Fst>0.13, θπ<0.57), ZK (Fst>0.17, θπ<0.49), and OL (Fst>0.19, θπ<0.48) (**Supplementary Table S11**)

Genes (9): HDX, HNRNPR, HIKESHI, HMX1, HECW2, HKDC1, HECTD4, HCK, HELB
Column: ab-22-0432-Supplementary-Table-11.pdf-116-HABP4
Caption: selective regions identified for SG2 (Fst>0.13, θπ<0.57), ZK (Fst>0.17, θπ<0.49), and OL (Fst>0.19, θπ<0.48) (**Supplementary Table S11**)

Genes (9): HOXC13, HTR4, HTR1E, IBTK, HPSE2, HTR5A, IFI6, IFT122, HS3ST4
Column: ab-22-0432-Supplementary-Table-11.pdf-117-HOXA1
Caption: selective regions identified for SG2 (Fst>0.13, θπ<0.57), ZK (Fst>0.17, θπ<0.49), and OL (Fst>0.19, θπ<0.48) (**Supplementary Table S11**)

Genes (10): IMMP2L, ISM1, INPP5F, IGFBP3, ITGA9, INVS, IP6K3, INPP4B, ILDR2, IL36R
Column: ab-22-0432-Supplementary-Table-11.pdf-118-IGFBP1_IGFBP
Caption: selective regions identified for SG2 (Fst>0.13, θπ<0.57), ZK (Fst>0.17, θπ<0.49), and OL (Fst>0.19, θπ<0.48) (**Supplementary Table S11**)

Genes (6): JAZF1, ITGA9, JUN, JAKMIP2, ITGAM, KALRN
Column: ab-22-0432-Supplementary-Table-11.pdf-119-ITGA9
Caption: selective regions identified for SG2 (Fst>0.13, θπ<0.57), ZK (Fst>0.17, θπ<0.49), and OL (Fst>0.19, θπ<0.48) (**Supplementary Table S11**)

Genes (6): KCNH8, KCNK2, KCNE4, KCNQ1, KCNQ3, KALRN
Column: ab-22-0432-Supplementary-Table-11.pdf-120-KALRN
Caption: selective regions identified for SG2 (Fst>0.13, θπ<0.57), ZK (Fst>0.17, θπ<0.49), and OL (Fst>0.19, θπ<0.48) (**Supplementary Table S11**)

Genes (6): KERA, KLHL1, KCNQ3, KIAA1217, KLF2, KIAA1614
Column: ab-22-0432-Supplementary-Table-11.pdf-121-KCNQ3
Caption: selective regions identified for SG2 (Fst>0.13, θπ<0.57), ZK (Fst>0.17, θπ<0.49), and OL (Fst>0.19, θπ<0.48) (**Supplementary Table S11**)

Genes (6): LHFPL3, LGALS12, KLHL4, KPNA7, KLHL1, KLRG2
Column: ab-22-0432-Supplementary-Table-11.pdf-122-KLHL1
Caption: selective regions identified for SG2 (Fst>0.13, θπ<0.57), ZK (Fst>0.17, θπ<0.49), and OL (Fst>0.19, θπ<0.48) (**Supplementary Table S11**)

Genes (5): LIMS1, LHX4, LMX1A, LINGO2, LHFPL3
Column: ab-22-0432-Supplementary-Table-11.pdf-123-LHFPL3
Caption: selective regions identified for SG2 (Fst>0.13, θπ<0.57), ZK (Fst>0.17, θπ<0.49), and OL (Fst>0.19, θπ<0.48) (**Supplementary Table S11**)

Genes (7): MEGF9, MGST3, MIB1, METTL22, MCM10, MED27, MED13L
Column: ab-22-0432-Supplementary-Table-11.pdf-132-MC5R_RNMT
Caption: selective regions identified for SG2 (Fst>0.13, θπ<0.57), ZK (Fst>0.17, θπ<0.49), and OL (Fst>0.19, θπ<0.48) (**Supplementary Table S11**)

Genes (7): MYO1D, NBEA, MYO1G, NAV2, MYH1, NALF2, NBAS
Column: ab-22-0432-Supplementary-Table-11.pdf-134-MTURN
Caption: selective regions identified for SG2 (Fst>0.13, θπ<0.57), ZK (Fst>0.17, θπ<0.49), and OL (Fst>0.19, θπ<0.48) (**Supplementary Table S11**)

Genes (8): LRRC8B, MACROD2, LTBP4, LTF, LUM, MAGI1, MAEL, MAGI2
Column: ab-22-0432-Supplementary-Table-11.pdf-134-LRRC8A
Caption: selective regions identified for SG2 (Fst>0.13, θπ<0.57), ZK (Fst>0.17, θπ<0.49), and OL (Fst>0.19, θπ<0.48) (**Supplementary Table S11**)

Genes (10): NDUFAF4, NHS, NOX4, NF1, NHSL1, NECTIN1, NCAPH, NBEA, NPR3, NOVA1
Column: ab-22-0432-Supplementary-Table-11.pdf-135-NBEA
Caption: selective regions identified for SG2 (Fst>0.13, θπ<0.57), ZK (Fst>0.17, θπ<0.49), and OL (Fst>0.19, θπ<0.48) (**Supplementary Table S11**)

Paper: PMC10330983 (part 1 of 6)
